Source: Rummagene, which extracts columns of genes from supplementary tables. Genes are given as human symbols even where the study used another organism, and not in the table's order.

Genes (60): FCGR2A, TGOLN2, SLC16A1, TNFAIP3, HLA-E, ATF6B, DDR1, APOM, IL6R, PMEL, BTN1A1, AIF1, FCGR2B, FKBPL, KLRD1, EHBP1, TNXB, SH2B3, RPA2, APOBR, PHLDB1, TEC, ERBB2, IL1RN, HAPLN4, USP8, CILP2, CD40, C5, PPA2, ATP6V1G2, SPRED2, HLA-DRA, IFNGR2, OLFML3, IDUA, BMP1, TFF1, TNFRSF14, FCRL3, ERBB3, EVI5, SWAP70, PADI4, FLT3, CDSN, MXRA8, LTB, SCGN, ICAM3, DXO, SUGP1, AGER, ICOSLG, WFIKKN2, TNF, RNASET2, PADI2, CFB, FCRL1
Column: pcbi.1013333.s004.xlsx-Sheet1-S4_Table_Full_SMR_result_of_plasma_proteins_with_significant_causal_relationships_to_rheumatoid_arthritis

Genes (18): FCRL1, APOBR, FCGR2A, HLA-E, WFIKKN2, TGOLN2, IL6R, EVI5, KLRD1, DDR1, ICAM3, TNXB, FCRL3, TFF1, HLA-DRA, SWAP70, DXO, HSPA1A
Column: pcbi.1013333.s005.xlsx-Sheet1-S5_Table_Full_Colocalization_result_of_plasma_proteins_with_significant_causal_relationships_to_rheumatoid_arthritis

Genes (5): CILP2, TNFAIP3, EHBP1, FCRL3, HAPLN4
Column: pcbi.1013333.s017.csv--Unnamed_0

Paper: PMC12463240
